Source: Rummagene, which extracts columns of genes from supplementary tables. Genes are given as human symbols even where the study used another organism, and not in the table's order.

Genes (21): CCR10, CCR4, CCR6, CCR7, CD27, CD38, CD4, CD69, CD8A, CX3CR1, CXCR3, CXCR5, ENTPD1, EOMES, FAS, HNF1A, IL7R, KLRG1, PECAM1, PTPRC, TBX21
Column: gutjnl-2021-325915supp009.xlsx-Sheet1-Antibodies_used_in_spectral_flow_cytometry_experiments_in_Fig_S6b-c

Genes (81): ACP5, ANXA5, APOBEC3C, ATP6V1C2, BST2, CCL3, CCND2, CD27, CD38, CD63, CD7, CD82, CDK2AP2, CKS2, COTL1, COX5A, CTLA4, CTSD, CXCL13, CXCR6, DDIT4, DNPH1, DUSP4, DYNLL1, ENTPD1, FABP5, FASLG, FKBP1A, GALM, GPR25, GZMB, HAVCR2, HLA-DRA, HLA-DRB5, HMGN1, IDH2, IFI35, IFNG, IGFLR1, ISG15, ITGAE, ITM2A, KRT81, KRT86, LAG3, LAYN, MYO7A, NDFIP2, PARK7, PDCD1, PDIA6, PHLDA1, PRDX3, PRDX5, PSMB3, PSMC3, PSMD4, PSMD8, PTTG1, RAB27A, RANBP1, RBPJ, RGS1, RGS2, SAMSN1, SARDH, SIRPG, SIT1, SNAP47, SNRPB, STMN1, SYNGR2, TIGIT, TNFRSF18, TNFRSF1B, TNFRSF9, TNIP3, TOX, TPI1, UBE2L6, VCAM1
Column: gutjnl-2021-325915supp005.xlsx-signature_score_related_genes-Unnamed_1

Genes (12): CST7, CTSW, GNLY, GZMA, GZMB, GZMH, IFNG, KLRB1, KLRD1, KLRK1, NKG7, PRF1
Column: gutjnl-2021-325915supp005.xlsx-signature_score_related_genes-Unnamed_2

Genes (13): CCL2, CCL3, CCL4, CD8A, CXCL10, CXCL9, GZMK, HLA-DMA, HLA-DMB, HLA-DOA, HLA-DOB, ICOS, IRF1
Column: gutjnl-2021-325915supp005.xlsx-signature_score_related_genes-Unnamed_3

Genes (13): CD4, CD8A, CTLA4, CXCL10, CXCL9, EOMES, FOXP3, GZMA, GZMB, ICOS, IFNG, PRF1, TNF
Column: gutjnl-2021-325915supp005.xlsx-signature_score_related_genes-Unnamed_4

Genes (8): ADORA2A, CCR8, CTLA4, FOXP3, IKZF2, REL, TGFB1, TNFRSF9
Column: gutjnl-2021-325915supp005.xlsx-signature_score_related_genes-Unnamed_5

Genes (5): CD163, CD68, MAFB, MARCO, VSIG4
Column: gutjnl-2021-325915supp005.xlsx-signature_score_related_genes-Unnamed_6

Genes (6): CSF1R, CX3CR1, IL1B, IL6, NOS2, TNF
Column: gutjnl-2021-325915supp005.xlsx-signature_score_related_genes-Unnamed_9

Genes (302): ABL1, ADA, ADAM8, ADORA2A, AGER, AIF1, AKT1, ANXA1, AP3B1, AP3D1, ARG1, ARG2, BAD, BCL10, BCL6, BMP4, BTLA, BTN2A2, CAMK4, CARD11, CASP3, CAV1, CBFB, CCDC88B, CCL19, CCL2, CCL21, CCL5, CCR2, CCR7, CD160, CD1D, CD2, CD209, CD24, CD27, CD274, CD276, CD28, CD300A, CD3E, CD4, CD40LG, CD46, CD47, CD55, CD6, CD70, CD74, CD80, CD81, CD83, CD86, CDC42, CEACAM1, CEBPB, CGAS, CLC, CLEC4G, CLPTM1, CORO1A, CR1, CSK, CTLA4, CTNNB1, CYLD, CYP26B1, CYRIB, DLG1, DLG5, DNAJA3, DOCK8, DPP4, DROSHA, DTX1, DUSP10, DUSP22, DUSP3, EBI3, EFNB1, EFNB2, EFNB3, EGR3, EPO, ERBB2, FADD, FANCA, FANCD2, FCGR2B, FGL1, FLOT2, FOXJ1, FOXN1, FOXP3, FYN, GATA3, GLI2, GLI3, GLMN, GNRH1, GPNMB, GRAP2, GRB2, GSN, HAVCR2, HES1, HFE, HHLA2, HLA-DMB, HLA-DOA, HLA-DPA1, HLA-DPB1, HLA-E, HLA-G, HLX, HMGB1, HSPD1, HSPH1, ICOS, ICOSLG, IDO1, IFNA2, IFNB1, IFNG, IFNL1, IGF1, IGF2, IGFBP2, IHH, IL10, IL12A, IL12B, IL12RB1, IL15, IL18, IL1B, IL2, IL20RB, IL21, IL23A, IL23R, IL27, IL2RA, IL36R, IL4, IL4R, IL6, IL6ST, IL7, IL7R, IRF1, IRF4, ITCH, ITPKB, JAK3, KAT2A, KLRC4-KLRK1, KLRK1, LAG3, LAT, LAX1, LCK, LEP, LGALS1, LGALS3, LGALS9, LILRB1, LILRB2, LILRB4, LMO1, LOXL3, LRRC32, LYN, MAD1L1, MALT1, MAP3K8, MAPK8IP1, MARCHF7, MDK, METTL3, MYB, NCK1, NCK2, NCKAP1L, NFATC2, NFKBID, NFKBIZ, NKAP, NLRP3, NOD2, NRARP, PAG1, PAK1, PAK2, PAK3, PAWR, PDCD1, PDCD1LG2, PDE5A, PDPK1, PELI1, PIK3CA, PIK3R1, PIK3R6, PNP, PRDM1, PRDX2, PRELID1, PRKAR1A, PRKCQ, PRKCZ, PRNP, PTPN11, PTPN2, PTPN22, PTPN6, PTPRC, PYCARD, RAC1, RAC2, RAG1, RARA, RASAL3, RASGRP1, RC3H1, RC3H2, RHOA, RIPK2, RIPK3, RIPOR2, RPS3, RUNX1, RUNX3, SART1, SASH3, SCGB1A1, SDC4, SELENOK, SFTPD, SH3RF1, SHH, SIRPG, SIT1, SLC46A2, SMAD7, SOCS1, SOCS5, SOCS6, SOD1, SOS1, SOX13, SPINK5, SPN, SPTA1, SRC, STAT5B, SYK, TARM1, TBX21, TESPA1, TFRC, TGFB1, TGFBR2, THY1, TIGIT, TMEM131L, TMIGD2, TNFRSF13C, TNFRSF14, TNFRSF18, TNFRSF1B, TNFRSF21, TNFSF11, TNFSF13B, TNFSF14, TNFSF18, TNFSF4, TNFSF8, TNFSF9, TRAF6, TREX1, TWSG1, VAV1, VCAM1, VNN1, VSIG4, VSIR, VTCN1, XBP1, XCL1, YES1, ZAP70, ZBTB1, ZBTB16, ZBTB7B, ZC3H12A, ZC3H8, ZEB1, ZMIZ1, ZNF683, ZP3, ZP4
Column: gutjnl-2021-325915supp005.xlsx-signature_score_related_genes-Unnamed_10

Genes (1708): AATF, ABCF1, ABHD17A, ABI1, ABI3, ABLIM1, ACAA2, ACIN1, ACOT9, ACP5, ACSL4, ACTA2, ACTB, ACTG1, ACTN1, ACTN4, ACTR2, ACTR3, ADAM10, ADAM19, ADAM8, ADAR, ADGRE5, ADGRG1, ADI1, ADK, ADRB2, ADRM1, ADSS2, AFTPH, AGO2, AGPAT5, AGTRAP, AHI1, AHNAK, AHR, AHSA1, AIF1, AK5, AKAP13, AKIRIN1, AKIRIN2, AKNA, AKTIP, ALDOA, ALG13, ALOX5AP, AMD1, ANAPC11, ANKRD12, ANKRD28, ANKRD37, ANKRD55, ANTKMT, ANTXR2, ANXA1, ANXA2, ANXA4, ANXA5, ANXA6, ANXA7, AP3M2, APBA2, APBB1IP, APLP2, APMAP, APOBEC3C, APOBEC3G, APOL6, AQP3, ARAP2, AREG, ARF1, ARF4, ARF6, ARHGAP25, ARHGAP30, ARHGAP9, ARHGDIA, ARHGDIB, ARID4B, ARID5A, ARID5B, ARL4A, ARL4C, ARL5A, ARL6IP1, ARL6IP5, ARMH1, ARPC1B, ARPC2, ARPC3, ARPC4, ARPC5, ARPC5L, ARPP19, ARRB2, ARRDC2, ASB2, ASCL2, ASXL1, ASXL2, ATF7IP, ATM, ATOX1, ATP1B1, ATP1B3, ATP2B1, ATP2B4, ATP5F1B, ATP5F1E, ATP5IF1, ATP5ME, ATP5MF, ATP5MK, ATP5PF, ATP6V0B, ATP6V0C, ATP6V0D1, ATP6V0E1, ATP8A1, ATRX, ATXN1, AUP1, AUTS2, AZIN1, B2M, B3GNT2, B4GALT1, BABAM2, BACH1, BACH2, BAK1, BATF, BAX, BAZ1A, BBC3, BBLN, BCAP31, BCAS2, BCL2A1, BCL2L1, BCL2L11, BCL3, BCL7C, BEX3, BHLHE40, BIK, BIN1, BIN2, BIRC2, BIRC3, BLOC1S1, BORCS5, BRAF, BRD2, BRK1, BSG, BST2, BTG1, BTG2, BTG3, BTLA, BTN3A2, BUB3, BUD31, BZW1, C12orf75, C1orf162, C1orf21, CAB39, CACYBP, CADM1, CALCOCO2, CALHM2, CALM1, CALM2, CALM3, CALR, CAMK4, CANX, CAP1, CAPG, CAPN2, CAPNS1, CAPZA1, CAPZB, CARD16, CARHSP1, CASP1, CASP3, CASP4, CAST, CBLB, CCDC107, CCDC167, CCDC32, CCDC47, CCDC50, CCDC57, CCL4, CCL5, CCM2, CCND2, CCND3, CCNDBP1, CCNG2, CCNH, CCNL1, CCNT1, CCPG1, CCR2, CCR4, CCR5, CCR6, CCR7, CCR8, CCT3, CCT6A, CD164, CD2, CD200, CD226, CD247, CD27, CD28, CD2BP2, CD300A, CD320, CD38, CD3D, CD3G, CD4, CD40LG, CD44, CD5, CD52, CD53, CD55, CD58, CD59, CD6, CD63, CD69, CD7, CD74, CD81, CD82, CD83, CD84, CD8A, CD8B, CD96, CD99, CDC25B, CDC34, CDC37, CDC42, CDC42EP3, CDC42SE2, CDK16, CDK17, CDK2AP2, CDK6, CDKN1A, CDKN1B, CDKN2A, CEBPD, CEBPZ, CEMIP2, CENPC, CEP120, CEP78, CEP95, CERT1, CES1, CFAP20, CFL1, CFLAR, CHCHD2, CHD1, CHIC2, CHMP1B, CHMP2A, CHMP2B, CHMP5, CHMP7, CHORDC1, CHST11, CHST12, CIAO2B, CIB1, CIMAP1B, CISD2, CISD3, CITED2, CKLF, CKS2, CLDND1, CLEC2B, CLEC2D, CLIC1, CLIC3, CLIP1, CLK1, CLTA, CLTB, CLTC, CLU, CMC1, CMC2, CMPK2, CMSS1, CMTM6, CMTM7, CNIH1, CNN2, CNOT6L, COMMD7, COPA, COPB1, COPE, COPS9, COPZ1, COQ10B, CORO1A, CORO1B, COTL1, COX17, COX20, COX5A, COX5B, COX6A1, COX7A2, COX7B, COX8A, COXFA4, CPD, CREB3L2, CREBZF, CREM, CRIP1, CRIP2, CRIPT, CRLF3, CRYBG1, CSF1, CSK, CSNK1D, CSNK2B, CSRNP1, CST7, CSTB, CTDSP1, CTLA4, CTNNA1, CTNNB1, CTR9, CTSA, CTSB, CTSC, CTSW, CTSZ, CUL3, CWC25, CX3CR1, CXCL13, CXCR3, CXCR4, CXCR5, CXCR6, CYB561D2, CYBA, CYCS, CYP51A1, CYRIB, CYSTM1, CYTH1, CYTH4, CYTIP, DBI, DCP2, DCTN6, DCXR, DDIT3, DDIT4, DDX17, DDX21, DDX24, DDX27, DDX3X, DDX3Y, DDX5, DDX6, DDX60, DDX60L, DEK, DENND2D, DENND4A, DERL1, DERL2, DESI1, DGKA, DHCR7, DHRS7, DHX36, DHX9, DIAPH1, DNAJA1, DNAJB1, DNAJB11, DNAJB6, DNAJB9, DNAJC1, DNAJC15, DNAJC3, DNAJC8, DNPH1, DNTTIP2, DOCK8, DOK2, DPP4, DRAP1, DSE, DSTN, DUSP1, DUSP10, DUSP11, DUSP16, DUSP2, DUSP4, DUSP5, DYNC1H1, DYNLL1, DYNLT1, DYNLT3, EBP, ECH1, ECI1, EDF1, EEF1B2, EEF1G, EFHD2, EIF1, EIF1AX, EIF1B, EIF2AK2, EIF2S3, EIF3A, EIF3E, EIF3J, EIF4A1, EIF4A3, EIF4G2, EIF4G3, EIF5, ELF1, ELL2, ELOB, ELOVL5, EMB, EMC3, EMC7, EMD, EML4, EMP3, ENC1, ENO1, ENSA, ENTPD1, EOMES, EPB41, EPHX2, EPS15, EPSTI1, ERN1, ETF1, ETS1, ETV3, ETV6, ETV7, EVI2A, EWSR1, EZR, F2R, F5, FAAH2, FABP5, FAM107B, FAM177A1, FAM184A, FAM53B, FAM53C, FAS, FASN, FBXO34, FBXW5, FCMR, FCRL3, FCRL6, FERMT3, FGFBP2, FGL2, FGR, FHIT, FKBP11, FKBP1A, FKBP2, FKBP4, FLNA, FMNL1, FNBP1, FNDC3B, FOS, FOSB, FOSL2, FOXO1, FOXP1, FOXP3, FRAT2, FRMD4B, FTH1, FUCA2, FUS, FXYD5, FYN, G3BP1, G3BP2, GABARAPL1, GABPB1, GADD45A, GADD45B, GADD45G, GALM, GAPDH, GATA3, GBP1, GBP2, GBP4, GBP5, GCH1, GEM, GET3, GFOD1, GFPT1, GGA2, GIMAP1, GIMAP4, GIMAP5, GIMAP7, GK, GK5, GLA, GLCCI1, GLIPR1, GLIPR2, GLRX, GLS, GLUD1, GLUL, GNA13, GNA15, GNAI2, GNAI3, GNAS, GNB2, GNG2, GNG5, GNLY, GNPTAB, GOLGB1, GOLPH3, GPBP1, GPCPD1, GPI, GPR108, GPR132, GPR137B, GPR171, GPR174, GPR18, GPR183, GPR35, GPR65, GPRIN3, GRAMD1B, GRB2, GRINA, GRPEL1, GSDMD, GSPT1, GSTK1, GSTP1, GTF2B, GTF3C6, GUK1, GYG1, GZMA, GZMB, GZMH, GZMK, GZMM, H2AX, H2AZ1, H2AZ2, H3-3A, H3-3B, H4C3, HACD1, HBP1, HCLS1, HCST, HERC5, HERPUD1, HERPUD2, HES4, HEXIM1, HGSNAT, HIF1A, HLA-A, HLA-B, HLA-C, HLA-DMA, HLA-DPA1, HLA-DPB1, HLA-DQA1, HLA-DQB1, HLA-DRA, HLA-DRB1, HLA-DRB5, HLA-E, HLA-F, HM13, HMCES, HMGB2, HMGN2, HNRNPA2B1, HNRNPA3, HNRNPAB, HNRNPC, HNRNPK, HNRNPLL, HNRNPR, HNRNPU, HNRNPUL1, HOOK2, HOPX, HP1BP3, HPGD, HPRT1, HS3ST3B1, HSP90AA1, HSP90AB1, HSP90B1, HSPA13, HSPA1A, HSPA1B, HSPA4, HSPA5, HSPA8, HSPA9, HSPD1, HSPE1, HSPH1, HTATIP2, ICA1, ICAM2, ICAM3, ICOS, ID2, ID3, IDH2, IDI1, IDS, IER2, IER5, IFI16, IFI27L2, IFI35, IFI44, IFI44L, IFI6, IFIT1, IFIT2, IFIT3, IFITM1, IFITM2, IFITM3, IFNG, IFNGR1, IFRD1, IGF2R, IGFBP4, IGFLR1, IKZF1, IKZF2, IKZF3, IL10RA, IL12RB1, IL12RB2, IL18R1, IL18RAP, IL1R2, IL21R, IL2RA, IL2RB, IL2RG, IL32, IL4I1, IL6ST, IL7R, ILF2, INPP1, INSIG1, IQGAP1, IQGAP2, IRF1, IRF2BP2, IRF4, IRF7, IRS2, ISCA1, ISG15, ISG20, ISG20L2, ITGA4, ITGA6, ITGAL, ITGAM, ITGB1, ITGB2, ITGB7, ITK, ITM2A, ITM2C, IVNS1ABP, JAK1, JAKMIP1, JAZF1, JMJD1C, JMJD6, JMY, JOSD1, JPT1, JUN, JUNB, JUND, KAT6B, KCTD20, KDM2A, KDM2B, KDM6B, KIF21A, KIF5B, KLF10, KLF2, KLF3, KLF6, KLHL2, KLRB1, KLRD1, KLRG1, KMT2E, KPNA2, KRTCAP2, KTN1, LAG3, LAIR1, LAIR2, LAMTOR5, LAP3, LAPTM4A, LAPTM4B, LAPTM5, LASP1, LAT, LAX1, LAYN, LBH, LCK, LCP1, LCP2, LDHA, LDHB, LDLRAD4, LDLRAP1, LEF1, LEPROTL1, LGALS1, LGALS3, LGALS9, LIMA1, LIMS1, LITAF, LMAN2, LMNA, LMNB1, LMO4, LPAR2, LPCAT1, LPIN2, LPXN, LRIG1, LRRFIP1, LRRN3, LSP1, LTA, LTAP1, LTB, LUC7L3, LY6E, LY75, LYAR, LYPD3, LYST, MACF1, MAF, MAGEH1, MAGOH, MAL, MAML2, MAN1A2, MANF, MAP1LC3A, MAP1LC3B, MAP2K3, MAP3K2, MAP3K5, MAP3K8, MAP4, MAPK1, MAPK1IP1L, MAPRE1, MAPRE2, MAT2A, MAT2B, MATK, MBNL1, MBP, MCL1, MCM5, MCM6, MCOLN2, MCTP2, MCUB, MDH1, MECP2, MEF2D, METTL8, MFAP1, MGAT2, MGAT4A, MGST3, MIDEAS, MIEN1, MIS18BP1, MLEC, MOB1A, MOB4, MORF4L1, MORF4L2, MPZL3, MRFAP1, MRPL1, MRPL10, MRPL41, MRPL47, MRPL54, MRPS6, MSI2, MSL2, MSN, MT-CO1, MT-ND2, MT-ND4, MT1E, MT1X, MT2A, MTHFD2, MTMR6, MX1, MX2, MYADM, MYBL1, MYC, MYD88, MYH9, MYL12A, MYL12B, MYL6, MYO1F, MYO1G, MYO5A, N4BP1, NAA38, NAA50, NAB1, NABP1, NACA, NAMPT, NANS, NAPA, NASP, NBL1, NBR1, NCF4, NCOA2, NCOR1, NCOR2, NCR3, NDEL1, NDFIP1, NDFIP2, NDUFA1, NDUFA13, NDUFA3, NDUFA6, NDUFAB1, NDUFAF3, NDUFB10, NDUFB2, NDUFS5, NDUFS7, NDUFV2, NEDD8, NEDD9, NELL2, NEU1, NFAT5, NFATC1, NFATC2, NFATC3, NFE2L2, NFKB1, NFKB2, NFKBIA, NFKBIZ, NHERF1, NIBAN1, NICOL1, NIN, NINJ1, NKG7, NKTR, NMB, NME2, NOG, NOLC1, NOP10, NOP53, NOP58, NOSIP, NPC1, NPM1, NR1D2, NR1H2, NR3C1, NR4A1, NR4A2, NR4A3, NRBP1, NSD3, NSG1, NSMCE3, NUCB2, NUCLEOLIN, NUDC, NUDT5, NUP58, NUP98, OAS1, OAS2, OAS3, OASL, OAT, OAZ1, ODC1, OGDH, OPTN, ORAI1, ORMDL2, OSER1, OSTF1, OTUB1, OTUD5, OTULIN, OXNAD1, P2RY10, P2RY8, P4HB, PABIR3, PABPC1, PAF1, PAFAH1B1, PAIP2, PAK2, PAM, PARD6G, PARK7, PARP1, PARP10, PARP14, PARP8, PARP9, PARVG, PATL2, PAXX, PBX4, PBXIP1, PCED1B, PCMT1, PDCD1, PDCD4, PDCL3, PDE3B, PDE4A, PDE4B, PDE4D, PDIA3, PDIA6, PDK1, PDLIM2, PDP1, PELI1, PER1, PERP, PET100, PEX3, PFKFB3, PFN1, PGAM1, PGAP1, PGK1, PHACTR2, PHF11, PHF20L1, PHLDA1, PHLDB3, PHPT1, PHTF2, PIK3IP1, PIK3R1, PIM1, PIM2, PIM3, PJA2, PKM, PLAAT4, PLAC8, PLAUR, PLCB1, PLEK, PLEKHA2, PLEKHB2, PLEKHF1, PLEKHG3, PLEKHO1, PLIN2, PLK3, PLP2, PLSCR1, PMAIP1, PMVK, PNISR, PNP, PNPLA8, PNRC1, POFUT4, POLR1F, POLR2A, POLR2K, POLR2L, POLR3E, POMP, POU2F2, PPIA, PPIB, PPIF, PPIL4, PPM1G, PPM1K, PPP1CA, PPP1CB, PPP1R10, PPP1R12A, PPP1R15A, PPP1R16B, PPP1R18, PPP1R2, PPP2CA, PPP2R2B, PPP2R5A, PPP2R5C, PPP4C, PPP4R2, PPP4R3A, PRDM1, PRDM2, PRDX1, PRDX2, PRDX5, PRELID1, PREX1, PRF1, PRKAR1A, PRKAR2A, PRKCA, PRKCB, PRKCH, PRKX, PRMT2, PRMT9, PRNP, PROK2, PRR13, PRR5L, PRR7, PRRC2C, PRSS23, PRXL2C, PSAP, PSMA3, PSMA5, PSMA6, PSMA7, PSMB1, PSMB10, PSMB2, PSMB3, PSMB6, PSMB8, PSMB9, PSMC1, PSMC4, PSMD13, PSMD14, PSMD2, PSMD8, PSME1, PSME2, PSTPIP1, PTGDR, PTGER2, PTGER4, PTGES3, PTMA, PTMS, PTP4A1, PTP4A2, PTPN1, PTPN11, PTPN18, PTPN22, PTPN4, PTPN7, PTPRC, PTPRCAP, PTPRJ, PTTG1, PXN, PYCARD, PYHIN1, RAB10, RAB11FIP1, RAB1B, RAB22A, RAB27A, RAB29, RAB35, RAB37, RAB5A, RAB5IF, RAB8B, RAB9A, RABAC1, RABGAP1L, RAC1, RAC2, RAD21, RALGAPA1, RALGDS, RANBP2, RANGAP1, RAP1A, RAP1B, RAP1GDS1, RAP2B, RARA, RASAL3, RASGEF1B, RASGRP1, RASSF1, RASSF2, RBBP8, RBKS, RBM18, RBM23, RBM38, RBM8A, RBPJ, RCAN3, RCOR1, RCSD1, REEP5, REL, RELA, RELB, RELL1, RER1, RESF1, RETREG1, RFTN1, RGCC, RGS1, RGS10, RGS19, RGS2, RHBDD2, RHEB, RHOA, RHOB, RHOC, RHOF, RHOG, RHOH, RIC8A, RILPL2, RIN3, RIPOR2, RLF, RNASEK, RNASET2, RNF125, RNF138, RNF139, RNF149, RNF166, RNF167, RNF168, RNF19A, RNF213, RNF214, RNF7, RNMT, RNPEPL1, ROCK1, ROMO1, RORA, RPL13, RPL22, RPL22L1, RPL32, RPL36A, RPL41, RPL5, RPL9, RPN1, RPN2, RPS10, RPS12, RPS13, RPS14, RPS23, RPS26, RPS27L, RPS3A, RPS5, RPS6KA1, RRM1, RSAD2, RSRC2, RTKN2, RUNX3, S100A10, S100A11, S100A4, S100A6, S1PR1, S1PR4, S1PR5, SACM1L, SAMD3, SAMD9, SAMD9L, SAMHD1, SAMSN1, SAP18, SAR1A, SAR1B, SARAF, SASH3, SAT1, SATB1, SBDS, SC5D, SCAF11, SCAMP2, SCAND1, SCP2, SDC4, SDCBP, SDF2, SDF2L1, SDF4, SEC11A, SEC11C, SEC14L1, SEC23B, SEC61B, SEC61G, SEC62, SELENOK, SELENOS, SELENOT, SELL, SELPLG, SEM1, SERBP1, SERF2, SERINC1, SERINC3, SERINC5, SERPINB9, SERPINE2, SERTAD1, SESN2, SESN3, SET, SETD7, SF3A1, SF3B2, SF3B4, SFPQ, SFT2D1, SGK1, SGMS1, SGPP2, SGTB, SH2D1A, SH2D2A, SH3BGRL, SH3BGRL3, SH3BP5, SH3GLB1, SH3KBP1, SH3YL1, SHFL, SHISA5, SHKBP1, SHMT2, SIAH2, SIK3, SIRPG, SIT1, SIVA1, SKAP1, SKAP2, SKIL, SKP1, SLA, SLA2, SLAMF1, SLAMF6, SLAMF7, SLBP, SLC10A3, SLC16A1, SLC16A3, SLC1A5, SLC25A3, SLC25A32, SLC2A3, SLC38A1, SLC38A2, SLC39A8, SLC3A2, SLC5A3, SLC66A3, SLC75A1, SLC7A5, SLC9A9, SLFN5, SLTM, SMAP2, SMARCA2, SMARCA5, SMC4, SMCHD1, SMIM29, SMS, SNRNP35, SNRPB, SNRPB2, SNRPD3, SNRPG, SNU13, SNX5, SNX6, SNX9, SOCS1, SOCS3, SOD1, SOD2, SON, SP100, SP110, SP140, SPATS2L, SPCS2, SPCS3, SPN, SPOCK2, SPON2, SPPL2A, SPTAN1, SPTY2D1, SQOR, SQSTM1, SRA1, SRGN, SRI, SRP54, SRPRA, SRRM2, SRRT, SRSF11, SRSF2, SRSF3, SRSF7, SRSF9, SS18L2, SSBP4, SSH1, SSH2, SSR3, SSR4, STAM, STARD7, STAT1, STAT3, STAT4, STAU1, STING1, STIP1, STK10, STK17A, STK17B, STK38, STMN1, STOM, STRAP, STX11, STX16, STX5, SUB1, SUMO1, SUMO2, SUN2, SUPT4H1, SUPT5H, SURF4, SYAP1, SYNE1, SYNE2, SYNGR2, SYNRG, SYTL1, SYTL2, SYTL3, TACC1, TADA3, TAF10, TAGAP, TAGLN2, TALDO1, TANK, TAP1, TAPBP, TAX1BP1, TBC1D10C, TBC1D4, TBC1D8, TBCB, TBCC, TBX21, TBXAS1, TC2N, TCF7, TCIRG1, TCP1, TENT5C, TERF2IP, TES, TESC, TFIP11, TFRC, TGFB1, TGFBR1, TGFBR2, TGFBR3, TGIF1, TGIF2, THBS1, THEM4, THEMIS, THRAP3, TIGIT, TIMM8B, TIMP1, TIPARP, TLE3, TLE5, TLK1, TLN1, TM2D3, TM9SF2, TM9SF3, TMA7, TMBIM4, TMBIM6, TMC8, TMCO1, TMED10, TMED5, TMED9, TMEM109, TMEM131L, TMEM140, TMEM154, TMEM167A, TMEM179B, TMEM204, TMEM208, TMEM243, TMEM258, TMEM273, TMEM43, TMEM50A, TMEM59, TMEM70, TMEM9B, TMF1, TMIGD2, TMSB10, TMSB4X, TMX4, TNF, TNFAIP3, TNFRSF14, TNFRSF18, TNFRSF1A, TNFRSF1B, TNFRSF25, TNFRSF4, TNFRSF9, TNFSF10, TNFSF12, TNFSF14, TNFSF8, TNIK, TNIP1, TNIP2, TOB1, TOB2, TOP1, TOPORS, TOX, TOX2, TP53INP1, TPI1, TPM3, TPM4, TPP1, TPR, TPST2, TRA2A, TRABD2A, TRADD, TRAF1, TRAF3, TRAF3IP3, TRAF4, TRAM1, TRAPPC1, TRAPPC10, TRAT1, TRIM22, TRMT112, TRPC4AP, TRPS1, TSC22D2, TSC22D3, TSEN54, TSG101, TSHZ2, TSPAN2, TSPAN5, TSPYL1, TSPYL2, TTC39C, TTN, TUBA1A, TUBA1B, TUBA1C, TUBA4A, TUBB, TUBB2A, TUBB4B, TULP4, TUT7, TXK, TXN, TXNDC17, TXNIP, TXNL4A, TYMP, UAP1, UBALD1, UBB, UBC, UBE2A, UBE2B, UBE2D1, UBE2D3, UBE2E3, UBE2J1, UBE2K, UBE2L3, UBE2L6, UBE2S, UBL3, UBL5, UCP2, UGCG, UGP2, UQCR11, UQCRC1, UQCRC2, USP11, USP12, USP15, USP16, USP18, USP28, USP36, USP48, UXS1, VAMP5, VAMP8, VAPA, VASP, VAV3, VCL, VCP, VDAC1, VIM, VMP1, VPS37B, WAC, WAS, WBP11, WDR1, WDR47, WDR74, WDR83OS, WIPF1, WNK1, WSB1, WTAP, XAF1, XBP1, XCL1, XRCC6, YIPF3, YIPF5, YPEL5, YTHDC1, YWHAB, YWHAE, YWHAH, YWHAQ, YWHAZ, ZAP70, ZBP1, ZBTB1, ZBTB32, ZBTB38, ZBTB7A, ZC3H12A, ZC3H12D, ZC3H7A, ZDBF2, ZEB2, ZFAND5, ZFP36, ZFP36L1, ZFP36L2, ZHX2, ZNF10, ZNF267, ZNF331, ZNF410, ZNF683, ZNF706, ZNRF1, ZPR1, ZRANB2, ZYX
Column: gutjnl-2021-325915supp004.xlsx-CD4_T-gene

Paper: PMC9763233 (part 1 of 3)
